Paper: PMC9203749
Gene lists read by software from the paper's tables and supplementary files (Rummagene). Names were converted to human gene symbols, whatever the organism studied; row order is not kept.

Column: 42003_2022_3540_MOESM3_ESM.xlsx-S_Data_1-Unnamed_5
Caption: For BrCa analysis, we used the GWAS-SS from ref. **1**  Supplementary Data 1-20
Genes (47): ACTN1, ANTXR1, ARHGEF17, BAG3, BAIAP2L2, BRI3, CASZ1, CENPS-CORT, CLDN15, CLDN7, CYP11A1, ESR1, FAM53B, FOXP1, ISYNA1, KANSL1, LSP1, MARK1, MICAL2, MSI1, MUC1, NKAPL, PCGF3, PCNT, PEX14, PKD1L1, PKP3, RAD51B, RCC2, RHOD, RUNX3, SERTAD4, SHISA5, SLC25A44, SLC7A1, SPIRE2, SPON1, SPTBN1, SREBF1, SSR3, TBCD, TECPR1, TRIOBP, TSC22D4, XRCC3, ZBTB38, ZMIZ1

Column: 42003_2022_3540_MOESM3_ESM.xlsx-S_Data_3-Unnamed_4
Caption: For BrCa analysis, we used the GWAS-SS from ref. **1**  Supplementary Data 1-20
Genes (39): ANKS1A, AS3MT, BHLHA15, BRI3, C11orf21, CFAP44, CLDN11, DMRTA2, DNAAF5, EFHD1, FERMT1, GDI2, GSTP1, HAAO, HVCN1, ITPRIP, KCNA3, LAYN, LIME1, LMBR1L, LMNA, LRATD2, MACROH2A2, NKX3-1, OBSCN, PIK3C2B, PPFIBP2, RAI1, SCAND3, SLC22A2, SPINT4, SPRED3, SREBF1, TERT, TM6SF2, TROAP, VAMP5, WDR37, ZNF236

Column: 42003_2022_3540_MOESM3_ESM.xlsx-S_Data_5-Unnamed_2
Caption: For BrCa analysis, we used the GWAS-SS from ref. **1**  Supplementary Data 1-20
Genes (59): ACTN1, AMPD2, ANTXR1, ARHGEF2, ARL8B, BAIAP2L2, BHLHE40, BRI3, C7orf25, CASZ1, CD34, CDC7, CENPS-CORT, CLDN15, CLDN7, CYP11A1, ESR1, FAM114A1, FAM53B, GRIN2B, ISYNA1, ITGA6, KANSL1, LRATD2, MAGEF1, MARK1, MICAL2, MRPL23, MSI1, MUC1, NKAPL, PCGF3, PCNT, PER1, PKD1L1, PKP3, RAD51B, RCC2, RHOD, SERTAD4, SHISA5, SLC25A44, SLC7A1, SPIRE2, SPON1, SPTBN1, SREBF1, SSR2, TBCD, TBX3, TGFBR3, TLR6, TRIOBP, TSC22D4, VAMP2, XRCC3, ZBTB38, ZMIZ1, ZSWIM4

Column: 42003_2022_3540_MOESM3_ESM.xlsx-S_Data_6-Supplementary_Data_6_Mediation_analysis_results_for_ANNOVAR-based_genes_associated_with_BrCa_CpGs
Caption: For BrCa analysis, we used the GWAS-SS from ref. **1**  Supplementary Data 1-20
Genes (65): ACTN1, AMPD2, ANTXR1, ARHGEF17, ARHGEF2, ARL8B, ATF7IP, BAIAP2L2, BHLHE40, BRI3, C7orf25, CASZ1, CD34, CDC7, CLDN15, CLDN7, CYP11A1, DUSP8, EPHB3, ESR1, FAM114A1, FOXP1, GRIN2B, GSTM4, ISYNA1, ITGA6, LSP1, MAGEF1, MARK1, MED13L, MICAL2, MOB2, MRPL23, MSI1, MUC1, NKAPL, PCGF3, PER1, PEX14, PKD1L1, PKP3, PLXNA2, RAD51B, RCC2, RHOD, RUNX3, SERTAD4, SHISA5, SLC25A44, SLC7A1, SPIRE2, SPON1, SPTBN1, SREBF1, SSR2, SSR3, TECPR1, TGFBR3, TLR6, TRIOBP, TSC22D4, VAMP2, XRCC3, ZBTB38, ZSWIM4

Column: 42003_2022_3540_MOESM3_ESM.xlsx-S_Data_7-Unnamed_2
Caption: For BrCa analysis, we used the GWAS-SS from ref. **1**  Supplementary Data 1-20
Genes (39): ANKS1A, AS3MT, BHLHA15, BRI3, CFAP44, CLDN11, COL6A3, DMRTA2, DNAAF5, EFHD1, FERMT1, GDI2, GPX6, GSTP1, HAAO, HVCN1, ITPRIP, KRT8, LAYN, LMNA, LURAP1, MLPH, MYEOV, NKX3-1, OBSCN, OGDHL, PARG, PPFIBP2, SCAND3, SCUBE3, SLC22A2, SPRED3, SREBF1, TERT, TM6SF2, TMEM17, TROAP, VAMP5, WDR37

Column: 42003_2022_3540_MOESM3_ESM.xlsx-S_Data_8-Supplementary_Data_8_Mediation_analysis_results_for_ANNOVAR-based_genes_associated_with_PrCa_CpGs
Caption: For BrCa analysis, we used the GWAS-SS from ref. **1**  Supplementary Data 1-20
Genes (48): ANKS1A, BHLHA15, BRI3, C11orf21, CFAP44, CLDN11, COL6A3, DMRTA2, DNAAF5, EFHD1, EHBP1, FERMT1, GDI2, GPX6, GSTP1, HAAO, HVCN1, KCNA3, KCNAB3, KRT78, KRT8, LAYN, LMBR1L, LMNA, LURAP1, MLPH, MYEOV, OBSCN, PIK3C2B, POMGNT1, PPFIBP2, RAI1, SCAND3, SCUBE3, SLC22A2, SP4, SPRED3, SREBF1, STC1, TCP11, TERT, TM6SF2, TMEM17, TRAPPC1, TROAP, VAMP5, WDR37, ZSCAN23

Column: 42003_2022_3540_MOESM3_ESM.xlsx-S_Data_10-Supplementary_Data_10_Differentially_expressed_genes_located_within_25kb_of_BrCa_CpGs
Caption: For BrCa analysis, we used the GWAS-SS from ref. **1**  Supplementary Data 1-20
Genes (95): ACTN1, AMPD2, ANO9, ANTXR1, ARHGEF2, B4GALNT4, BAIAP2L1, BAIAP2L2, BHLHE40, BRI3, CASZ1, CDC7, CENPS, CENPS-CORT, CLDN15, CLDN7, CORT, CPLX1, CYP11A1, DFFA, EIF2B5, ELL, ESR1, FAM114A1, FAM53B, FANCA, GABARAP, GSTM2, HUS1, ISYNA1, KANSL1, KCNAB1, KLC1, KRTCAP2, LRATD2, MARK1, MICAL2, MRPL23, MSI1, MTX1, MUC1, NKAPL, NKX2-1, NYAP1, P2RY6, PCGF3, PCNT, PER1, PFKFB4, PHF23, PICK1, PKD1L1, PKP3, PLA2G1B, PLA2G6, PLOD3, PMF1, PMF1-BGLAP, RAD51B, RAI1, RCC2, RHOD, SEMA4A, SERTAD4, SHISA5, SIGIRR, SLC16A8, SLC25A44, SLC26A4, SLC2A4, SLC7A1, SPACDR, SPIRE2, SPTBN1, SREBF1, SSBP4, SSR2, SYT12, TBCD, THBS3, TLR6, TOM1L2, TRIM46, TRIOBP, TSC22D4, VAMP2, XRCC3, ZBTB35, ZBTB38, ZFYVE21, ZKSCAN4, ZMIZ1, ZNHIT1, ZSCAN26, ZSWIM4

Column: 42003_2022_3540_MOESM3_ESM.xlsx-S_Data_10-Unnamed_1
Caption: For BrCa analysis, we used the GWAS-SS from ref. **1**  Supplementary Data 1-20
Genes (93): ACTN1, AMPD2, ANO9, ANTXR1, ARHGEF2, B4GALNT4, BAIAP2L1, BAIAP2L2, BHLHE40, BRI3, CASZ1, CDC7, CENPS-CORT, CLDN15, CLDN7, CORT, CPLX1, CYP11A1, DFFA, EIF2B5, ELL, ESR1, FAM114A1, FAM53B, FANCA, GABARAP, GSTM2, HUS1, ISYNA1, KANSL1, KCNAB1, KLC1, KRTCAP2, LRATD2, MARK1, MICAL2, MRPL23, MSI1, MTX1, MUC1, NKAPL, NKX2-1, NYAP1, P2RY6, PCGF3, PCNT, PER1, PFKFB4, PHF23, PICK1, PKD1L1, PKP3, PLA2G1B, PLA2G6, PLOD3, PMF1, PMF1-BGLAP, RAD51B, RAI1, RCC2, RHOD, SEMA4A, SERTAD4, SHISA5, SIGIRR, SLC16A8, SLC25A44, SLC26A4, SLC2A4, SLC7A1, SPACDR, SPIRE2, SPTBN1, SREBF1, SSBP4, SSR2, SYT12, TBCD, THBS3, TLR6, TOM1L2, TRIM46, TRIOBP, TSC22D4, VAMP2, XRCC3, ZBTB35, ZBTB38, ZFYVE21, ZKSCAN4, ZMIZ1, ZNHIT1, ZSWIM4

Column: 42003_2022_3540_MOESM3_ESM.xlsx-S_Data_11-Supplementary_Data_11_Mediation_analysis_results_for_distance-based_genes_genes_with_25kb_flanking_window_associated_with_BrCa_CpGs
Caption: For BrCa analysis, we used the GWAS-SS from ref. **1**  Supplementary Data 1-20
Genes (24): ACTN1, ANO9, B4GALNT4, BAIAP2L1, BRI3, CASZ1, CLDN7, EPHB3, ISYNA1, MUC1, NOL12, PICK1, PKD1L1, PKP3, RAD51B, SEMA4A, SLC2A4, SLC7A1, SPACDR, SPTBN1, SYT12, TRIM46, TSC22D4, ZSWIM4

Column: 42003_2022_3540_MOESM3_ESM.xlsx-S_Data_13-Supplementary_Data_13_Differentially_expressed_genes_located_within_10kb_of_PrCa_CpGs; 42003_2022_3540_MOESM3_ESM.xlsx-S_Data_13-Unnamed_1
Caption: For BrCa analysis, we used the GWAS-SS from ref. **1**  Supplementary Data 1-20
Genes (41): ANKS1A, AS3MT, BAIAP2L1, BHLHA15, BRI3, C1QL4, CFAP44, CLDN11, DMRTA2, DNAAF5, EFHD1, FERMT1, GDI2, GSTP1, HAAO, HVCN1, ITPRIP, LAYN, LMNA, LMTK2, LRATD2, LURAP1, NKX3-1, OBSCN, PPFIBP2, PRMT5, PRPH, RBM23, SCAND3, SLC22A2, SPICE1, SPRED3, SREBF1, TECPR1, TERT, TM6SF2, TROAP, TSPAN32, VAMP5, WDR37, ZGPAT

Column: 42003_2022_3540_MOESM3_ESM.xlsx-S_Data_14-Unnamed_3
Caption: For BrCa analysis, we used the GWAS-SS from ref. **1**  Supplementary Data 1-20
Genes (61): ACADVL, ANO9, ARL17A, ARL17B, CD151, CHD3, CLDN15, CNTROB, CRACR2B, CTDNEP1, DEAF1, DRD4, EIF5A, ELL, ELP5, FIS1, GLMP, IFITM3, IHO1, IRF7, KANSL1, KCNAB3, LRRC25, LRRC37A, LRRC37A2, LSM4, MAGEF1, MBLAC1, MPV17L2, MRPL48, NYAP1, PAQR6, PHRF1, PIDD1, PILRA, PILRB, PNPLA2, POLR2L, PTDSS2, RELT, RHD, RIT1, RMND1, RNH1, RPLP2, SAP25, SCGB1C1, SEMA4A, SIGIRR, SLC25A44, SMG5, SSBP4, SYT11, TMEM102, TMEM79, TSC22D4, UBQLN4, UFSP1, WNT3, ZCWPW1, ZNHIT1

Column: 42003_2022_3540_MOESM3_ESM.xlsx-S_Data_15-Unnamed_3
Caption: For BrCa analysis, we used the GWAS-SS from ref. **1**  Supplementary Data 1-20
Genes (21): ATP13A1, C19orf33, CAPN12, CFAP44, FAAH, GATAD2A, GMIP, GTPBP8, IBA57, IGHMBP2, LPAR2, MLPH, MRPL21, NKX3-1, NSUN4, PPP1R14A, SIPA1L3, TPCN2, TSSK6, YIF1B, YJEFN3

Column: 42003_2022_3540_MOESM6_ESM.xlsx-S_Data_28-Unnamed_5
Caption: strong LD (r2 > 0.4) with at least one genome-wide significant SNP (Supplementary Data **23**)  Supplementary Data 23-34
Genes (25): ACTN1, AMPD2, ANTXR1, BAIAP2L2, BRI3, CASZ1, CENPS-CORT, CLDN15, ESR1, FAM114A1, GRIN2B, ISYNA1, KANSL1, LRATD2, MSI1, MUC1, NKAPL, PCNT, PKP3, RAD51B, TBX3, TRIOBP, ZBTB38, ZMIZ1, ZSWIM4

Column: 42003_2022_3540_MOESM6_ESM.xlsx-S_Data_29-Unnamed_5
Caption: strong LD (r2 > 0.4) with at least one genome-wide significant SNP (Supplementary Data **23**)  Supplementary Data 23-34
Genes (22): ANKS1A, AS3MT, BHLHA15, BRI3, CFAP44, CLDN11, GSTP1, HAAO, KRT8, LMNA, LURAP1, MYEOV, NKX3-1, PPFIBP2, SCUBE3, SLC22A2, SPRED3, TERT, TMEM17, TROAP, VAMP5, WDR37

Column: 42003_2022_3540_MOESM6_ESM.xlsx-S_Data_31-Unnamed_2
Caption: strong LD (r2 > 0.4) with at least one genome-wide significant SNP (Supplementary Data **23**)  Supplementary Data 23-34
Genes (17): ANKS1A, BHLHA15, DMRTA2, DNAAF5, GDI2, GSTP1, HAAO, LMNA, PIK3C2B, RAI1, SLC22A2, SPINT4, SPRED3, SREBF1, TERT, VAMP5, ZNF236

Column: 42003_2022_3540_MOESM6_ESM.xlsx-S_Data_32-Supplementary_Data_32_BrCa_CpGs_associated_druggable_genes_identified_from_DGIdb
Caption: strong LD (r2 > 0.4) with at least one genome-wide significant SNP (Supplementary Data **23**)  Supplementary Data 23-34
Genes (71): ACADVL, ACTN1, AMPD2, ANTXR1, ARHGEF2, BAIAP2L1, CASZ1, CD151, CD34, CDC7, CORT, CTDNEP1, CYP11A1, DEAF1, DRD4, ELL, ESR1, FANCA, GRIN2B, GSTM2, HUS1, IRF7, ISYNA1, ITGA6, KCNAB1, KCNAB3, KRTCAP2, MAGEF1, MARK1, MICAL2, MUC1, NKX2-1, NYAP1, P2RY6, PCNT, PER1, PFKFB4, PICK1, PIDD1, PKD1L1, PLA2G1B, PLA2G6, PLOD3, PMF1, PNPLA2, PTDSS2, RAD51B, RELT, RHD, RHOD, RIT1, SCGB1C1, SLC16A8, SLC25A44, SLC26A4, SLC2A4, SLC7A1, SREBF1, SSR2, TBX3, TGFBR3, THBS3, TLR6, TMEM102, TRIM46, UBQLN4, UFSP1, VAMP2, WNT3, XRCC3, ZMIZ1

Column: 42003_2022_3540_MOESM6_ESM.xlsx-S_Data_32-Unnamed_1
Caption: strong LD (r2 > 0.4) with at least one genome-wide significant SNP (Supplementary Data **23**)  Supplementary Data 23-34
Genes (72): ACADVL, ACTN1, AMPD2, ANTXR1, ARHGEF2, BAIAP2L1, CASZ1, CD151, CD34, CDC7, CENPS, CORT, CTDNEP1, CYP11A1, DEAF1, DRD4, ELL, ESR1, FANCA, GRIN2B, GSTM2, HUS1, IRF7, ISYNA1, ITGA6, KCNAB1, KCNAB3, KRTCAP2, MAGEF1, MARK1, MICAL2, MUC1, NKX2-1, NYAP1, P2RY6, PCNT, PER1, PFKFB4, PICK1, PIDD1, PKD1L1, PLA2G1B, PLA2G6, PLOD3, PMF1, PNPLA2, PTDSS2, RAD51B, RELT, RHD, RHOD, RIT1, SCGB1C1, SLC16A8, SLC25A44, SLC26A4, SLC2A4, SLC7A1, SREBF1, SSR2, TBX3, TGFBR3, THBS3, TLR6, TMEM102, TRIM46, UBQLN4, UFSP1, VAMP2, WNT3, XRCC3, ZMIZ1

Column: 42003_2022_3540_MOESM6_ESM.xlsx-S_Data_33-Supplementary_Data_33_PrCa_CpGs_associated_druggable_genes_identified_from_DGIdb
Caption: strong LD (r2 > 0.4) with at least one genome-wide significant SNP (Supplementary Data **23**)  Supplementary Data 23-34
Genes (30): ANKS1A, BAIAP2L1, CAPN12, COL6A3, DMRTA2, FAAH, GPX6, GSTP1, HAAO, HVCN1, IGHMBP2, KRT8, LAYN, LMNA, LMTK2, LPAR2, NKX3-1, OBSCN, PARG, PRMT5, RBM23, SCUBE3, SLC22A2, SPRED3, SREBF1, TERT, TPCN2, TSPAN32, TSSK6, VAMP5

Column: 42003_2022_3540_MOESM6_ESM.xlsx-S_Data_33-Unnamed_1
Caption: strong LD (r2 > 0.4) with at least one genome-wide significant SNP (Supplementary Data **23**)  Supplementary Data 23-34
Genes (31): ANKS1A, BAIAP2L1, CAPN12, CFAP44, COL6A3, DMRTA2, FAAH, GPX6, GSTP1, HAAO, HVCN1, IGHMBP2, KRT8, LAYN, LMNA, LMTK2, LPAR2, NKX3-1, OBSCN, PARG, PRMT5, RBM23, SCUBE3, SLC22A2, SPRED3, SREBF1, TERT, TPCN2, TSPAN32, TSSK6, VAMP5

Column: 42003_2022_3540_MOESM6_ESM.xlsx-S_Data_34-Unnamed_2
Caption: strong LD (r2 > 0.4) with at least one genome-wide significant SNP (Supplementary Data **23**)  Supplementary Data 23-34
Genes (23): ARHGEF17, BAG3, BAIAP2L2, BRI3, CASZ1, CLDN15, ESR1, FAM53B, FOXP1, ISYNA1, MARK1, NKAPL, PCNT, PEX14, PKD1L1, RUNX3, SLC25A44, SPTBN1, SREBF1, TECPR1, TSC22D4, ZBTB38, ZMIZ1

Column: 42003_2022_Article_3540.nxml--Gene
Caption: GWAS-SS with BrCa TN-DM and PrCa TN-DM results. Both overlap analyses were based on **6**  Common differentially methylated CpGs in breast and prostate cancers identified using overlap analysesKCNA3SHROOM1AGAP3FES, FURINKCNAB3, TRAPPC1SREBF1LIME1
Genes (5): AGAP3, KCNA3, LIME1, SHROOM1, SREBF1
